Paper: PMC12588580
Gene lists read by software from the paper's tables and supplementary files (Rummagene). Names were converted to human gene symbols, whatever the organism studied; row order is not kept.

Column: Table1.docx-0-ATP12A
Genes (18): ATP5MG, ATP5F1D, ATP5PF, ATP4A, ATP5MF, ATP5ME, ATP5PD, ATP6AP1, ATP5F1B, ATP5MC2, ATP4B, ATP5F1C, ATP5F1A, ATP5PO, ATP5F1E, ATP5MC3, ATP5PB, ATP5MC1

Column: Table1.docx-0-ATP6V0A1
Genes (19): ATP6V0E1, ATP6V1F, ATP6V0A2, ATP6V0C, ATP6V1C2, ATP6V1B1, ATP6V1E2, ATP6V1G1, ATP6V1G2, ATP6V0A4, ATP6V1B2, ATP6V0D2, ATP6V0E2, ATP6V0B, ATP6V1C1, ATP6V0D1, ATP6V1E1, ATP6V1D, ATP6V1A

Column: Table1.docx-0-ATP6V1G3
Genes (18): COX5A, COX6B1, COX6A2, COX15, COX7A2, COX7B, COX10, COX6C, COX4I2, COX7A2L, COX4I1, COX11, COX7A1, COX5B, COX6A1, ATP6V1H, COX6B2, COX17

Column: Table1.docx-0-COX7B2
Genes (19): MT-ND1, CYC1, MT-CO2, MT-ND3, COX8C, MT-ND4L, MT-ATP8, NDUFA1, MT-ND6, MT-CYB, COX7C, MT-ND4, MT-ATP6, MT-ND2, MT-CO1, MT-ND5, LHPP, COX8A, MT-CO3

Column: Table1.docx-0-NDUFA10
Genes (19): NDUFB3, NDUFA11, NDUFB7, NDUFB5, COXFA4L2, NDUFB2, NDUFA8, NDUFA3, NDUFAB1, NDUFA6, NDUFA2, NDUFB10, NDUFB6, NDUFA5, NDUFA9, NDUFB4, NDUFA7, NDUFB1, COXFA4

Column: Table1.docx-0-NDUFB8
Genes (19): NDUFS8, NDUFV2, NDUFS4, NDUFS6, NDUFS5, NDUFS7, NDUFS2, NDUFV3, PPA2, SDHA, NDUFC2, SDHC, NDUFS3, NDUFS1, PPA1, NDUFC1, SDHB, NDUFV1, NDUFB9

Column: Table1.docx-0-SDHD
Genes (10): TCIRG1, UQCR10, UQCRC2, UQCRFS1, UQCRH, UQCRC1, UQCR11, UQCRB, UQCRQ, UQCRHL

Column: Table2.docx-0-id
Genes (101): ATP6V0A1, NDUFA7, ATP6V1H, NDUFB9, COX6C, ATP6V0E1, NDUFA3, COX8A, UQCRB, ATP6V1G3, NDUFB8, NDUFA9, ATP6V1E1, COX7A2, UQCRC1, NDUFA6, NDUFA10, UQCRHL, NDUFS6, ATP6V1B2, COX4I2, TCIRG1, ATP6V0D2, COX7A1, NDUFS5, ATP6V0A4, CYC1, NDUFS1, UQCR11, ATP6V0E2, SDHB, NDUFB6, ATP6V1G2, NDUFA5, ATP6V0A2, ATP6V1A, UQCRC2, ATP6AP1, NDUFS4, ATP12A, ATP4A, COX11, NDUFS7, ATP6V0C, NDUFC2, NDUFV3, NDUFB3, ATP6V1C1, LHPP, NDUFAB1, COX6B2, NDUFA11, COX6B1, COX6A2, COX7B2, ATP6V1B1, UQCRQ, ATP6V1G1, UQCRFS1, NDUFB10, COX7C, COX15, NDUFS3, COX5A, NDUFB1, COX7B, ATP6V1E2, SDHD, NDUFB5, ATP4B, COXFA4L2, NDUFV1, PPA1, ATP6V1F, NDUFS2, ATP6V0D1, COX10, ATP6V1C2, COX4I1, SDHC, NDUFA2, NDUFB7, UQCRH, NDUFV2, SDHA, COX17, NDUFB2, NDUFC1, ATP6V0B, COX7A2L, NDUFA1, UQCR10, NDUFA8, COXFA4, COX8C, PPA2, ATP6V1D, COX6A1, NDUFS8, COX5B, NDUFB4
